Source: Rummagene, which extracts columns of genes from supplementary tables. Genes are given as human symbols even where the study used another organism, and not in the table's order.

Genes (82): IL1A HOMER3 LAMA5 ARHGAP23 EMP2 CNOT12 CCDC88B FBLIM1 CRKL SLC1A4 RGS20 ST6GALNAC2 PIK3C2B LTBP2 SOX7 TJP2 MINK1 CMIP FBXO27 CAPN1 NAV2 MAPKBP1 CSPG4 IL6R TINAGL1 EHD1 THBS2 COL4A2 GPNMB IGSF9 KIAA1671 RNF144B ITGB4 GPC1 XDH PTK7 PHLDB1 WNT10A TSKU MRC2 KCTD11 TOP6BL RANGAP1 FAM110A FBXW2 ANKRD22 ORAI3 FGD6 DLGAP4 COL18A1 PRKCH CDC42EP3 SEMA3F HK1 SSH3 LIMK2 DLG5 RARG TNIP1 CTNNBIP1 WNT7A PTGES ATP2B4 PROM2 MBP FGFR3 PTPRF SERPINF1 SERINC2 PLEKHG6 EHD2 COMT SH3PXD2A ABLIM1 PHGDH ERAP1 VDR SLC1A3 CNTN1 IER3 SERPINE1 SPTBN2
Column: supp_gad.306241.117_Supplemental_306241_TableS6.xlsx-6a-p63_target_KMT2D-depleted_genes_that_lose_enhancer_histone_modifications_and_gene_expression
Caption: Supplemental Material

Genes (20): KRT15 DGKA EFNB1 SPARC PPP1R13L TJAP1 CAB39 ITGA3 OAT NRM DUOX1 IL1B CISH MTMR1 KLK5 GNA15 ARHGAP10 ZNF589 TMEM40 IGSF3
Column: supp_gad.306241.117_Supplemental_306241_TableS6.xlsx-6b-p63_target_KMT2D-depleted_genes_that_lose_gene_expression_but_not_enhancer_histone_modifications
Caption: Supplemental Material

Genes (2397): ATE1 SLC30A2 QPCT MECOM PTX3 LNX2 TXNRD1 SMAD3 HAS3 SGMS2 SPATA22 RPP25 FBLIM1 PRSS23 ANKRD13C FAH ZNF37A OSBPL9 SNAI2 SSR2 FRMD3 PRTFDC1 CCDC88B GPSM2 CEMIP2 EIF3F ACTN4 TWIST1 KLHL4 TUB L1CAM LRRC8D SIRPA FHOD3 MEF2C REX1BD IRAK1BP1 C8orf74 KAT14 CLN5 NOL4L RUNX1 DRAM1 TCP11L1 RPL39L RABEPK SLC6A5 DLG1 MSANTD2 NWD1 VRK1 MEPE ANKRD29 TEX44 NOXA1 PMS2 NEU2 PWWP3B TOB1 NTRK2 LHFPL7 SEMA7A DCC STPG1 PGF RHBDL2 HTR1E PHGDH TLL2 ZMYM2 SGK1 TCEA2 DTWD2 TNFAIP8 ITGB5 EHBP1 LRRC20 BIRC3 MED27 CCR7 SEMA3C CTSB CAT MPHOSPH6 ODAD3 TRIM8 SGPL1 VPS37C SLC35D4 CRTC1 MYO1D DNAJC1 BST1 RCAN1 FBXO15 KRABD4 IL40 DAGLB STX2 DKK3 MESP1 ANO6 ANKDD1B ZFP36L2 AAK1 SPMIP3 SRRM1 ABHD2 SNTB2 ARHGAP12 SSX2IP VRK3 RFX7 KIAA0040 ARMH1 KDM8 PPP2R3A NR5A1 MOK CD6 MSH4 BTAF1 MAGOHB RETREG3 DMXL2 CIB2 DDN CLIC5 ARHGEF4 SLC13A2 TXN POLR2E NAT10 B4GALT3 ZNF169 ISYNA1 MRC2 PLXNA1 TANK PLCH2 CAVIN4 MC3R DEPDC7 ASPRV1 MMP15 DAGLA RAP1B MMP13 CGN RITA1 KANTR PINK1 MINDY4 KIAA1671 MZF1 KCNK18 FAT1 IQCN SLC18A1 PTAFR FOXE1 ALPP ALOX12B TNS3 ENTPD6 NRIP1 DAPK2 BCAS4 COMT MICAL3 KIFC3 COL4A2 DAB2IP TPD52 UBE3B FAM131A DAZAP2 LIMA1 DDAH1 GPR153 LRRC37A ZBTB20 CNST SLC7A14 OAS3 CYFIP1 KHDRBS1 MAP2 RDH14 EDN2 SLC14A1 ZNF697 MMADHC EPSTI1 CDKN2B GMDS ADRA1D RNF114 NCAM1 TAF8 HK1 AQP1 UPB1 ARHGAP27 CDCP1 KPNA3 TUBB3 FZD5 WDR75 MRPL3 NMBR CD47 SLC22A2 TPPP3 SNCG ZNRF1 TSFM TAB2 B9D1 TSC22D2 ADGRA2 MBNL1 TNFRSF6B PRPF8 MAPK1IP1L INAFM1 SCN8A MAOA LONRF1 WDR24 DOCK4 LOXL1 UNC80 TMEM273 TFAM ABHD17C SORBS1 MDH1 FOXN2 ABLIM1 ALDH1A3 FLRT2 AGR2 MDGA1 SLCO3A1 DYNAP ICAM2 SPATA25 GATA6 MMP14 F2RL3 CPM PIGT FN1 NRG1 TRAF3 BCAR3 PREX1 CORO2A E2F7 GPAM ASB7 LOC728392 UTP11 LRRC4C BTBD9 ABCB11 ROBO1 TRAPPC5 TRIM32 ANKRD2 CDAN1 SNX33 SBF2 ZFP82 MFF BCAS1 MAPK11 TP53RK LYRM1 TACR2 RGS3 WDR64 PRDX5 ZBTB7C AMPD3 HERC1 KIF27 C11orf91 ERCC4 HSPB1 GPR176 TSN SLCO2B1 SST MRPL15 GAS1 RPL27 NIBAN1 CLEC3B NTM RGS7BP DPEP1 NINJ2 BSN UGCG TDP1 AMOTL1 ARPP19 SNX19 KRTAP4-9 CLSTN1 KIAA1217 PRR16 OXR1 LEPROT MYLK LCP1 STXBP1 SPC24 LRATD2 MLLT10 PPIF SMG1 GCHFR NEURL1 CPPED1 MERTK CCS PRG2 NIPSNAP1 PNMA6A LRRC8E HUWE1 ADTRP KRT36 MBOAT2 THBS2 ZNF511 BMP2 ANKUB1 TAGLN2 HNRNPCL1 ZNF341 C1D LPCAT1 ORAI3 GPAT3 ADGRF4 SSPN PLP2 SYK PHTF2 SERPINB7 IER2 PUS10 BCAT2 CALHM6 BDKRB2 SYCP2 PPP1R3G TMEM156 HAS2 RABGAP1L TMEM106C ABLIM2 CTNNAL1 TLE1 OR5B3 CNIH3 INCA1 DUSP29 ETFA SPOCK2 ZNF212 LPAR3 ZPLD1 MKKS DSG1 VPS4B CLDN4 GLIPR1 MAP3K8 IDH2 UBE4B ITGAL RASA3 ANKS1A ADAMTS6 AIPL1 MSRB1 BAAT CDIN1 NHSL3 TEX9 TMEM222 GALNT3 DUT ALDH1L1 STOML1 COP1 UTP15 ZBTB43 NRF1 TASP1 OGDH SLC1A3 HES2 DOCK9 ST6GALNAC2 KCNN3 PLA2G4D TMEM135 ITGA2 MYADM ZNF438 PARL TNFSF10 SPATA13 DENND2A CELF1 SPATA31C2 TPM4 VWC2 FBXL8 SPRY2 SEL1L HSD17B2 PDP1 ZNF622 GCOM1 UROC1 TTLL11 SETBP1 MEF2A INCENP ATP6V0D2 HIVEP1 GPX8 PLPP5 DNMBP SERPINE2 SFTA2 KLHL38 DLC1 FAM50B PHAX FRA10AC1 PRNP CRCP PARD3 C1orf105 HNRNPA3 TANC1 SUSD6 PLOD2 KLHL35 FHOD1 MNAT1 PRR5L LPIN1 IKZF3 DENND2C BMAL2 CTBP2 LDHAL6B ALOX5AP UBALD1 NPAS2 TNIP2 JOSD1 CBLL2 KCNMA1 TIPARP C1S ATP9A GIMAP8 CCDC68 HCN4 IL26 TRAPPC8 INTS1 NTN1 RPL22L1 RIN1 RIPOR2 UQCR10 RRAS2 CPD RPS19BP1 SRP9 UPF2 PRKCH DTX2 GRK5 TMEM255B SEPTIN4 P2RY2 STMN1 ALDH6A1 S100Z CDC42 ARHGAP21 MAPK8 SH2B2 SLC38A10 IFT172 NME5 PPP1R13B RHBDF2 GREM2 ACTL7A TTC32 MKRN2OS PPM1B HAAO ZNF782 KIAA1755 DIO2 TGIF1 MTMR2 GRID1 FAM180A NEK6 CDH2 SYT7 CALU CABLES1 PRMT1 NOS1 PRMT8 TMEM230 EPB41L1 CXXC1 SRC CCL20 NDRG1 ATG5 SLC10A6 CPNE8 CCND2 PARP15 SHOC1 FBXO5 CNTNAP2 TEX36 SSR3 MTCH2 ADCY7 NANOG FEZ2 NRSN2 AGPAT2 WDR25 ZFP57 CD160 E2F8 PTPN1 SLC35G3 TFRC MYF6 ETNK2 PTPRR ABCA1 OR4E1 GAP43 HLA-E AMER3 AFAP1L1 C7orf25 ZCCHC2 PPCDC CNOT12 CAMTA1 PACSIN3 REV1 PRND DLG2 BCR BRINP1 ZMIZ2 JUP TERF2 P2RY1 CUEDC1 ZSCAN25 AHR LTBP2 UBE2V2 EVI5 NMB ZCCHC4 CRTAM ESR2 CSF2 RBMS1 P3H2 VWCE GLG1 GPC4 GLB1L2 ARL6IP1 ARFGEF1 SACK1A NIBAN3 SPDEF ZNF462 PTPRF STK4 CLK3 SULF2 EPC1 PAK2 TUBB2A C12orf75 ADAM19 TCTN2 TRPS1 EDN1 RBL1 PJA1 ZAP70 BARX2 NPDC1 MED20 SEMA6A ARID3B RPS21 ZNF443 KRTAP2-4 CCDC190 ACBD3 IQSEC2 EIF2S2 OLA1 SLC44A2 PIK3CB SLC6A2 VWA2 TAX1BP1 SEC14L2 BTG4 DPP9 APMAP MYZAP MAPKAP1 RPA3 YKT6 PHF21A ZEB1 COA7 SLITRK2 MED19 NEDD9 CIZ1 FLACC1 FAM110A CSRP2 MRPS22 KIF16B ARID1A GAD1 UACA CST7 AGO2 MED30 LMTK2 TMC1 RAB40C PSTPIP2 UBA5 CYP2E1 C11orf86 TACSTD2 GPR39 TMEM255A TRAK1 TNFRSF14 PRSS8 SOCS1 CYP39A1 TMC5 CIDEA GRIK4 COL21A1 ADGRF1 HTR1B GUCY1A2 CEACAM16 KDM6B NBL1 CLDN17 GRIN3B TCF20 ABAT CDCA3 HAO1 ACTL6A RIPOR3 TMTC2 TAFA3 B3GALT5 PEX26 WDR18 YWHAQ AGTPBP1 TRIM67 LAPTM4A SWI5 MME NOX4 FTO SLC14A2 POLR3B NEU3 ACTR6 CBLN4 CREG1 PLA2G2C ITGB1 GFOD2 GPR141 PTGDR TMEM131 TAFA2 NAIF1 RPL24 STAU2 MLH3 SOCS2 MAB21L3 TMIGD1 FRMD4A NUBPL PIGO CHST15 TANC2 GGTLC1 RCOR2 PPM1H ATAD3A SDC3 SEMA6D MMP16 CCNA1 HS3ST5 TLR4 TBCE FRMD6 INSYN2B NOX5 NUDT12 GHSR PLAC9 SH3GLB1 RXFP2 RALB TNFRSF21 KDM1B TREH LARS1 NANOS1 SYDE2 TOP6BL TFAP2C MRPS10 IGSF9B FABP6 GDNF CHEK2 SPINDOC OSBPL3 DYRK1A JPH1 UQCRFS1 CBFA2T2 IRAK2 ANKRD13A ABTB1 VPS28 ATP8A2 ZC3H12C ANKRD65 RUMY3 XDH TXN2 STC2 CHD9 PTPN3 WNK4 SIRPD MALSU1 LIMS1 ANXA5 KDELR2 PRUNE2 PTGER1 TSPAN18 FAM219A SS18L1 PHLDA2 ABHD17B PLEKHF2 DUSP1 KLF13 RAB3GAP1 NR5A2 HEG1 KRTDAP PGLS DAP AREG KIF5B TOM1 MROH2B RNF24 GML LAYN CCSER1 CWH43 TRPM7 HYI OTUD1 TMCO5A ARL4A TM4SF20 CD82 LAMC3 PLD1 SLC9A8 SACK1C COQ5 SOCS5 TMC7 KHNYN CCDC90B CLMP KCNJ6 TARBP1 PGM1 KCTD12 SLIT2 GLIS3 MAP2K2 IVL PRR3 CFAP144 DUSP5 CYP3A7 ADAR OR13F1 SUSD1 LCLAT1 VWA3A ETV6 REEP6 COMMD9 SLC35G2 TMEM204 KCNG1 SNX27 DEPDC1 KLF9 SUN1 SERTAD3 C1QTNF9B P2RX4 CSPP1 NAGLU LIPH SLX4IP IPO7 PPP1R14D NR2F6 RPL37A GPN1 EPC2 MAEA GDPD4 CEL HMHB1 TRPC4AP TPGS1 RBFOX2 CTF1 ZDHHC16 MAP6 RARS1 YARS2 CREB3L2 GNG4 CUBN KCNS2 FGD4 KCNIP2 LCOR ATP2B4 ATG4A METTL27 IL31RA HTR2A COLEC10 TTI1 JMJD7 ZSCAN10 RNF207 PDRG1 ASAP1 ECH1 DDX10 TMEM131L TIMCC CFL2 POLR3A CDC42EP1 STMP1 SLC1A4 C11orf87 BTBD3 DNAH5 RRP12 ADAD2 CYP11A1 PTDSS1 FANK1 RHOF HSPA2 UBE2I CA10 PROCR KIF13A ZMIZ1 MT1X OR1F1 ELF3 SLC24A2 EGFR PTPDC1 ADAM8 NPC2 CRELD2 IFNK LIPF TBX1 NPY4R PTBP3 NSUN6 ARL11 TPCN1 NEDD8 NR4A1 COX10 ZNF287 PPP2R2B BASP1 GEMIN8 PLAUR ATRN SPATA46 TMEM250 RAI1 LMAN2 HACD2 MCU CARD10 MEIS2 SAV1 IGFL1 GSDME SCHIP1 MTSS2 JPH2 IQCJ STC1 KLHL42 ZNF469 CYSTM1 DAPP1 CDK6 HMG20B SMNDC1 OR2B6 AKNA TMEM43 ARHGAP17 JMJD1C SKAP2 GTSF1L INSL3 PRKAG2 WSCD2 MYO5A SYNGAP1 SLC9A2 DENND3 PNKD SEMA6B MAP4K4 EFNA3 ERBB2 LYN CANT1 PTMA TACC1 CDH26 CTSH BEND5 ASAP2 YIPF2 IL1RAP PALLD TRMO RIPOR1 IFFO1 HMOX2 CCDC81 PDZD8 C16orf95 IRS2 ZNF668 MAN1C1 SPIN1 ADNP ABHD4 STIP1 GINS1 IFFO2 NATD1 NHP2 IL21R SYNDIG1 NDUFAF2 NFKBIA TUNAR MYOF EDNRA TMX3 EPB41L2 PPRC1 BCHE CYTH1 RPTN SOST GDA MANBAL FIBCD1 SMU1 CASTOR1 ANXA4 ACSM6 ZNF205 MYT1 ZNF251 PARP4 THSD7A CSGALNACT2 MTERF4 NFKB2 CFAP54 S100A4 ITPRID1 EDIL3 ST6GAL1 HIPK2 FASLG PIP5KL1 HGSNAT SLC23A2 DHX32 DAW1 STMND1 FSD1L GNA14 TPRN MED9 ORM1 MACROD2 CEP20 WDR72 CRNN DAPL1 NKX2-4 CMSS1 CD276 LAT2 YAE1 GRAMD1B WDFY2 NR6A1 SYNGR3 ASIC1 DCAF4L2 RFT1 FRMD5 SLC16A11 SEMA3F MLF2 PDE4D CFAP91 ST3GAL6 PPP2R1B PMEPA1 ETAA1 C1QTNF1 CDC42BPG PDP2 RAD54B RPH3A CD36 TBC1D9 CTNNA3 SH3RF2 KRTAP4-7 ERCC3 SLC35E3 ADAMTSL4 CPED1 MYEOV AK7 OLFM2 KDM4A ALKAL1 ARMC2 EHD2 NCK2 OPHN1 CCNJL AQP9 AKR1B15 ABRA RND3 FABP5 MEX3C POFUT4 CAMK2B MRPS24 TRHR SDC1 HYCC1 CBX7 PLS1 HM13 ACTR5 ABCC5 MB21D2 CSRNP1 EIF2AK1 KCNE2 NLRP10 BCL7A PSD3 ASB13 CDC42EP4 FLRT1 ATOSA ACTB TBPL2 CSTPP1 IER5L ARK2C TES TMOD3 PLIN2 CSRNP2 CDKN3 ITGA11 ACSF2 UCP2 KCNQ2 UBR1 SLC4A11 PTCHD4 GPD2 MGLL S1PR1 SCARA3 ARHGEF10L CCDC6 PLEKHA7 YLPM1 MXD1 NCR3LG1 CFAP299 SERPINF1 NPY4R2 KCNE1 JMY CACUL1 PPP1R14C MMD RNF122 C15orf40 ZBTB17 PAK6 COA1 GFRA1 LAMC2 ZBTB8B PIK3R3 PTK7 DCP2 PRDM1 LDAH PXN GCNT4 CDK5RAP2 ARK2N CDK5RAP3 RNF19B LIFR MAMDC2 ABI3BP LEKR1 VDR LRP12 FAM241A KCTD20 TNFSF14 NMT2 SH3GL1 SLC28A3 GET4 RAD23B ITPKA BAIAP2L2 KANK1 TMEM184A ERC1 KLF4 LRP4 UBAP2 TMEM114 FPGS DPF3 ENC1 PTPRE FEM1B CDC42EP3 PRSS58 KHDC1L BMP4 EFNB3 DISP2 SLC2A6 ZC3H4 CLPTM1L CPA4 KCNU1 METTL8 VDAC2 PNPLA6 TMEM221 AEBP2 DRD1 TLCD3A PROKR2 GCNT1 FCRLB COL5A1 SHISA9 VAT1 BMPER SYT1 RNF185 CD9 ARL13B PLEKHG7 BPGM NSMAF GOLGA5 LAMB1 ACTN1 TSPAN5 NIBAN2 PTER GATA3 CALM2 TNK2 CA14 OBP2B ZNF682 PRELID3B CFAP184 ACP3 MAP6D1 PALS1 MED31 RPL3L ZNF318 HPS4 NRGN SYN3 AJUBA RAB22A SMAD6 POU2AF2 COL8A1 PIK3R5 SLC16A7 FGF13 SPTLC3 ZNF518A CD69 IGFBP1 KLHL2 NSA2 TPST1 RPS6KC1 CES3 UPK1B MPPED1 ADAP1 WNT3A ZNF624 ASB2 INPP5A PSAT1 EXD3 NTF3 ANGPT1 FZD2 KIAA2013 NENF IL23A CDR2 TARS1 POMGNT1 TBX3 RSPRY1 IRF1 SWAP70 WAPL CCNG2 IGSF10 PTOV1 PAPPA PLEKHG3 POLR3E DUSP14 OTOS SOAT1 TENM2 UPK2 NANS MTERF1 URM1 TAOK3 NHLRC2 PARN LRFN3 FCSK INO80D RNF208 MATCAP2 ACIN1 COG3 ICA1L SEC31A SIRPB2 IQCJ-SCHIP1 ZNF486 ORAI1 TRIB1 PKD1L2 ZNF385A HYAL1 PRDM9 TSPAN8 SERP1 PLA2G4C VAMP3 AUTS2 CFAP95 CEP72 MTCL2 UNC5A SIGLEC15 MIER1 PPP1R12A HIF1A KNSTRN NPSR1 SLC10A2 GBP1 RPL19 BICD1 ZNF133 ARRDC2 MINK1 PTPRK POP1 PPL RAB27B EVA1B COX4I2 ARHGEF37 LAMA3 DOCK5 BCL2A1 SYPL1 WNT4 ATL3 MTRF1 INHBA SLC27A2 CALCRL TSTD1 TAS2R50 MAJIN ACTR3 SERP2 RRBP1 PBX3 TPBG CDV3 GDF5 UBASH3B CHD6 TMEM45A WDR59 ANXA13 HBE1 SDK1 CFAP69 LY9 FBXL2 UGT2B7 TMEM38B IER3 METTL2B LRFN5 BLVRA UBE2G1 CA12 HDAC9 ATP12A VWA5B1 SAMD4A TYW5 CFAP45 RNH1 BLZF1 AP1B1 AGPAT3 STPG4 CLDN16 TAF1C AP5S1 NDUFA9 GRB10 ZSWIM1 SH3PXD2A RTKN2 ARHGDIB SERINC2 MCFD2 PRMT6 GCM1 SHB LRRC56 RNASE10 AP4E1 TAC3 POLD4 HOXC6 CCDC80 ZXDC TFAP4 SLC9A1 CORO2B LOXL4 CDH7 SREBF2 ALCAM COL1A2 INPP4B TLK1 C2CD3 ELF2 DOP1B XPNPEP1 RNF144B HAPSTR1 RGS10 TMEM67 PAQR9 FCHSD2 AKAP5 ELP3 LARP1B GLE1 IQANK1 LPAR1 LOXL2 CAPN8 PLK1 KLRG2 GREB1L PAPSS2 PIN4 ABCA2 EXD1 KCNC4 KIAA0513 TP63 ERI1 MARCO NUMA1 PDHB A4GALT DAD1 OTOL1 ABR CLDN12 MUSK ZNF706 SLC28A1 PRKACB RFFL SERPINB1 SNX4 SLC29A3 KRT3 GPT2 ADAMTS15 ARL17A SNX5 FOXO3 BIK MROH8 SMG6 HEPHL1 SLC6A20 ATP8B1 CDCA7L POU2F3 FOLR3 RHOH C5orf46 H4C8 NLRC5 SPECC1L FIP1L1 CYTH3 SCNN1B TNFRSF10D STXBP6 SEMA3A CDH4 SRSF10 SH2B1 CYP26B1 KRT25 HSD17B3 CMAS MFSD12 DDA1 CCDC185 SMPD2 PIK3IP1 PIP4K2A NMUR2 TRIP4 OR9G9 SRBD1 AP4S1 PMAIP1 NAMPT MYO18A GNB1L TMPRSS4 CRB3 NDST1 ERBIN EIF5A2 SQOR HES5 FOS CACNA1E EMP3 DSG2 CHGB BEND7 CGA ST6GALNAC4 EVC2 HS3ST1 ANKEF1 PANX1 DAPK3 EVI5L PEF1 GNAT3 FBRSL1 SLC46A2 GAPVD1 CNNM1 KCNK2 ORMDL3 PBX1 DNMT3B PLAU TJP2 C9orf57 NKIRAS2 FBXO3 BFAR SLC6A15 EEA1 FBXL3 UBAC1 HSD17B8 SERPINE1 TGFBR1 TRIB2 RALGPS1 SNAP23 ARL4C KAZN NEDD4 TMEM171 CLEC16A SNTN ADGRG1 ACTR8 PPP1R1C CD44 LTA4H MAST2 LRATD1 GALNT9 ZNF365 MIMS2 ATP2C1 KRT75 TCF4 ADAMTS14 TP53BP1 F2 TMPRSS2 OSBPL8 GNAQ FBXO36 COPS2 C15orf62 GSTP1 SKIC8 ANPEP KCNV1 SRSF5 ACTL7B TRAF7 TRAPPC3 ABTB2 CCM2 RNF121 PREP TLL1 PARD6B KCNK17 NALF2 CCNY HSBP1L1 C2CD2 DIPK2A MYO10 HBS1L CHAT KLF2 TWIST2 TMCO2 SH3TC2 LRRC17 DTNBP1 ATF7IP2 CITED4 PITPNC1 ATOX1 QTMAN OR10S1 FAM184A ARHGAP22 TRIB3 TCP11L2 PCCA TMEM200A SAMHD1 WFDC10A ZZEF1 UNC5B RORA BMF DHX35 GSS WASL ANKRD30A KIAA0753 G2E3 MBL2 FGFR2 ANGPTL2 TFCP2L1 EFR3A SLC24A4 LGMN LCN12 SPAG4 LRRTM3 NOG ALKBH3 ADARB1 SH2D5 DNALI1 SLC46A1 DST DRD2 F11R FBXO32 TSPAN14 ST7L GZMB NABP1 SLC25A43 PRICKLE1 FKBP5 ITGAD TBC1D4 MICA SLC22A23 PRKCI REN NUDCD3 KCNH3 RHOD TRUB2 ANKLE1 SRPK2 TANGO6 ASPN ZNF592 XPO1 AOX1 KCNQ5 CDS2 PADI1 FILIP1L GTF2I CCDC170 CASP8 AKAP11 GRIN2A ACTG1 TRIOBP HHIP MET FOLR1 MFSD2A EXT1 PGBD5 BCL10 SDCCAG8 EIF4EBP1 DACT1 PAX8 ZNF367 TRIP11 SPOP STXBP5 RIN3 IL34 HOXA3 OGFRL1 ULK1 CHST12 PRDM15 SEC23B PHF12 BAK1 EMP1 AFAP1L2 LZTFL1 ANO4 ADORA2B TMX1 ROGDI CSNK2A3 C11orf58 LRFN4 SACK1E ZSCAN26 ZNRF2 HRC TLR5 ONECUT3 BACH2 CYP20A1 NLN SNX30 WSCD1 PTGS1 NCOA3 STRN PCED1B TOE1 TXNRD3 RNF44 ZNF618 GIMAP5 CD3E JUN SLC27A1 EXOSC2 PTEN TEKT1 ZSWIM3 PHKB TMEM185B CNTN1 RAB7A NUAK2 NAV2 FGF1 FBXO28 MAF ETS1 FAM161A SRRM3 LIF SIM2 MAPK15 HTATIP2 LDHA BNIP1 ZFP36L1 CAPN2 STARD13 SAMD3 DDX42 TTC8 RAB15 ABHD3 ZNF823 C5orf63 MAPKBP1 PRR15 SHROOM4 OR8B8 NAT2 SLTM NPBWR1 POLM WDR20 CCN5 NMNAT2 LIPM TEX2 ZDHHC19 GRXCR1 PIK3R1 EVL WWC1 PPP2R5E WDR37 SYTL2 TINAGL1 SNCA PLA2G7 TRIM34 PPP1R3E CLU ATP8B4 JAK1 RBM19 IGFBP3 ANXA1 CCDC88A RCBTB2 XRRA1 NCS1 MICAL2 SLC35F6 IPMK GNS WWTR1 ACMSD IZUMO3 KPNA4 RASSF2 SLC4A3 MYOCD SLC7A8 PTPN14 RPEL1 CEP135 RPL13 STK17A NOTCH2 RGMB KRT7 KLF10 CCKBR SIAH1 GLIS2 RARG TOX UGP2 RAI14 STAT5A GSK3B HPCAL1 GSE1 HS1BP3 IL1R2 ZP4 NAP1L4 SETD3 B4GALT6 EXTL1 COL9A3 ZNF579 TALDO1 NTSR1 NUDT13 NUP35 DCBLD2 PLCXD3 VPS53 DYRK2 TRMT10C SRRD DSCAM HK2 TIPE1 ZNF688 RPRD1B LACC1 ACSS2 ASCC2 KIF3C CHODL PLIN3 GPATCH2 TOX2 GRHL1 HOMER3 VWA8 SMOX NEBL TGM2 RASEF RNF13 ENSA GTPBP3 VEGFA VXN MAP1B SMIM29 UBTD1 NDUFA12 MYCBP2 FANCE UQCC1 AKAP13 MYO1G MVK TMCC1 EML1 PDE7A ADAMTS12 IL12RB2 ANK3 NTMT1 CREB3L3 EDEM2 HCK NEK7 POU2F1 CCDC91 SUCNR1 TSPAN15 RAB3C HECTD1 STOM MAP3K4 CT47B1 GNAI1 CCSER2 PDE1C WNK2 STK39 PFKP MYL9 GNA12 ORC2 ARHGAP29 YAP1 MAPK6 ANTXR2 CTNNBIP1 TOGARAM2 ZFAND5 TOM1L2 TACC2 PPP1R1B IGFBP7 XIAP BFSP1 FBXO11 MED18 VWA1 FGGY ADK NYAP1 EFNA5 FBN1 ADAMTSL3 MAPRE2 SSBP2 GAS7 PKIG TRAF1 GOLGA7B MYRF MSL2 KICS2 FGF20 NFE2L2 SVIL ETV1 LAPTM5 GDAP2 GBF1 F2RL1 EPAS1 TM4SF18 ACSL4 TMEM216 AUH ARHGEF28 SNX1 TCEANC ADAMDEC1 PDK2 PALMD CNOT1 TMEM219 DNAJC15 PNLIPRP3 MICB SUSD2 BMP5 CLIC4 SSTR4 PSPH BCAR1 MATR3 ITCH DLGAP4 GABARAPL1 PHLDB2 PKP2 KCP RHOB BLTP3A PSTPIP1 SLC25A28 DSC3 VEGFC IFNGR1 LIG4 SDCBP2 KCNQ1 CREBRF NR3C1 ARL2BP GPC1 RNF180 EPX TMEM244 TRPV4 KPNA7 TNFAIP3 SPATA31F1 TCF12 THBS1 COMMD7 NXNL2 LACTB DGKB TATDN2 MARK3 LAMTOR4 SIN3B MNT RNF2 CARD11 CENPE REPS2 PHLDA1 UNC13D GTF2IRD1 TRPC6 SMTN REP15 COL13A1 CCDC3 ARHGEF18 ISG20 BSND SEMA4C ARHGAP23 KRR1 PRDM8 UPP1 ARHGEF26 PTP4A3 SPATA7 KRT13 HMGCS2 SHMT2 OR10C1 DCLK1 RB1CC1 CTNNA1 FFAR4 APOA1 CAV2 SFXN5 IFIT2 GGCT SMAD7 SLC38A11 MMUT MYO9B DGKG AVPR1A RAP2B PRELID2 ATP6V1E1 TSHZ2 SLC30A4 BDH1 IFIT1 DPH6 ARHGEF12 CELSR2 ATAD5 SND1 ESRRG USP43 CDA PDE4DIP CBLB UBXN11 IL36R MIA2 CNTN5 RBM38 SUDS3 GRAMD2B NRP1 SYNJ2 TBC1D2 CENPA SMIM2 GARIN2 NIPSNAP3A RCSD1 SLC3A1 WNT3 TBC1D31 GSTM4 COL28A1 APOB TRIM55 TNFSF18 ABCA13 CDH17 CDK17 PKN1 ABHD5 VCL NMRAL1 NAA25 LLPH ZFP37 PTHLH NOXO1 RDX CYB5B ULBP2 OR5K2 SLC2A12 SLC7A4 MSLN MVP FAT2 SLC9A7 MAPT PRKCQ MACF1 TRAFD1 FAT3 CABCOCO1 FOSB CPT1A NEDD4L CHRNB1 PRKAB2 NUP93 FAM124B LRP1B PDGFC NRXN3 ENKD1 PCMTD1 CIMAP1C CHST6 CCDC71L CERCAM MRGBP ZNF708 PITPNM3 BIN1 OMG HIVEP2 COL9A2 ANKRD50 KCNS1 CELF2 TUT7 SMURF1 MEF2D KCNC3 FNIP2 CIMIP1 MMP24 DTNA PTGER4 CDKL1 CFAP126 ARID5B PRRC2B CCBE1 DEPDC5 TRIM59 SMYD3 ASH2L PTK2 PHLDA3 ACOT7 HDAC7 ARHGAP25 C1GALT1C1 NDRG3 ZG16 LAMC1 LRRIQ1 SLC2A4RG THSD4 GKN2 FAP HS3ST2 HEATR5A BMP7 EEIG1 TOMM40 GPR150 ALG10 SP6 LPP PLTP DDX52 TOR2A RFK NOL3 TULP4 CARS1 GDPD3 TMEM61 PRAMEF1 MBNL2 CUL2 SH3RF1 HS3ST4 COBL MSL1 RTP1 TFEB GCK MTURN STMN2 NR2E3 TSPAN13 HSPBAP1 PALM2AKAP2 CELA3A LEO1 ELFN2 DNAAF9 COPS8 ZNF704 PGBDF RNF222 BMAL1 CHN1 ARHGAP42 CHRNB4 GCSAM FBXL16 UAP1 SPNS2 CSNK2A1 CCZ1B PLD5 RNF7 EDEM1 RIN2 MDGA2 TNIP1 PAG1 ZFP64 TMED3 STIL RARB IL33R CDC42BPA PDLIM4 PHF20 SPOCK1 SPRY1 LUZP1 C9orf85 SLC35F3 RAB11FIP4 N4BP1 FGD3 CDC42BPB FNDC3A ZNF347 ZNF232 ABTB3 RCOR1 BBOX1 NT5DC3 CLNK CRYBG2 C9 TTC19 ZSCAN20 FMN1 CST6 CYP2S1 STAT4 PEX10 KLF12 CSTF2T SH3GL3 TBC1D23 PSMG1 LMOD3 MAP1LC3B TEDC1 FBXW4 CBR4 GLDN YES1 DACH1 MED21 KRT74 TOR3A SPATA31H1 PTGR1 PTPRB PHF19 SHC3 ANKS3 ACOT11 PCSK5 UST SPRR2F TGM6 PXDN ASS1 FMNL1 TNN CMTM1 TMCC2 DTL CHST14 TMEM72 COG2 STK35 ADIRF RASSF10 STK24 VSIG10L
Column: supp_gad.306241.117_Supplemental_306241_TableS5.xlsx-H3K27ac_R1_Genes-Gene
Caption: Supplemental Material

Paper: PMC5830930 (part 1 of 5)
